Paper: PMC8260768 (part 1 of 2)
Source: Rummagene, which extracts columns of genes from supplementary tables. Genes are given as human symbols even where the study used another organism, and not in the table's order.

Column: 41467_2021_24442_MOESM3_ESM.xlsx-Sup_Data_6-Liu_ETP_NonETP_GSEA-Gene_Signature_lists_for_GSEA_analysis_based_on_Liu_et_al_2017_Nature_Genetics
Caption: Single-cell RNA sequencing was carried out within six primary T-ALL samples (Supplementary Data **1**)  Supplementary Data 1-22
Genes (611): COL6A6, CIITA, EGFL7, KBTBD13, GOLGA8O, WDFY4, HGF, MORC1, CYP4F11, TMEM74B, ATP6V1B1, PTPRO, ADRA2A, POU2F3, COL23A1, GOLGA8Q, FRK, SLC27A2, CRHBP, DUSP15, PHACTR1, COL21A1, SHD, SLC46A1, PIGR, TTLL6, INPP4B, NOG, EYA1, ERBB4, STARD9, GLRB, C1orf141, PCDH17, HLX, LAT2, TEK, SLCO1C1, PRODH, SPARC, PRR5L, GIPC3, TCHHL1, INSL4, SNCAIP, PRDM6, CSRP2, NPAS3, ZG16B, CHL1, CUX2, PDGFC, EDIL3, SLCO2A1, SERPING1, HOXC8, BCAM, FCER1A, AP1M2, ACSM5, ZNF541, ITGA9, MYO18B, MS4A4E, PRKAG2, SPIC, COL2A1, DYNLT5, C11orf21, KANK1, TGFBR1, ADCY4, OR1L8, RAB17, GUCY2D, ERVMER34-1, IQGAP2, PRSS35, MN1, TIFAB, CCDC80, EFHC2, RASD1, CD180, TJP1, LGR5, CDX2, M1AP, PPP1R14C, LINGO2, MATK, C1QA, TREM2, ZCCHC14, OCSTAMP, BIRC7, C1QC, PCSK2, PPP2R2B, UBE2QL1, LYN, CRYBB1, CXCL12, TBATA, TMEM220, NEK5, SYT2, SLC44A3, LY86, STYK1, ID4, MLC1, GRIN2B, NR2F1, FABP3, SLCO5A1, PF4V1, HOXC11, TIE1, IL33R, RAMP1, CLEC14A, CYRIA, LOXL4, DLX3, ADCY9, EBF4, TMEM221, LOXL3, FOXF1, INHBA, RD3, NXPH3, MEX3B, NGFR, CD300LF, PDE4B, SLC9A3, CYP27C1, CADPS2, PROSER2, TRIM71, RASGRP4, CRB2, PDE3A, HOXA13, FLT3, OR1B1, HAVCR2, MMP7, SLC2A7, MBP, TPSAB1, HSH2D, CCND1, MEIS3, PTGS1, CLEC4M, TMT1A, DPP10, TMEM64, ZNF366, CNBD1, CCNA1, GNG7, NNMT, GJA1, CSF2RB, HSD3B7, GOLGA8S, EGFR, CYB561, LTBP2, STX3, TLR6, MACC1, SCARA3, ERMP1, LRP3, MMP2, NPR3, KCNH4, LMCD1, SHH, SH3TC2, ALDH3A2, CLNK, DOCK6, ICAM5, SLC17A9, B3GNT8, VWA5A, EPHB3, GP1BA, OR2T8, KLHL33, SHANK3, IGFBP7, DLK1, EQTN, ITGAM, DHRS9, CABLES1, SLITRK6, NEK6, CACNA2D4, HIGD1C, PTPRG, IRGM, MAP3K8, TIMD4, ZBTB16, TMCC3, TP63, OXER1, GAD1, EYS, GPR85, GOLGA8J, IFI44L, GSN, SIGLECL1, PTX4, FPGT-TNNI3K, MEGF10, STAR, GDNF, PDZD2, EGF, SDK2, FKBP10, HAVCR1, GCSAML, IBSP, PTH1R, TNNI3, SPATC1, POU3F3, DUSP3, CDH13, TF, TMEM150B, SIGLEC11, STK32B, ZDHHC14, LYVE1, MYL9, PALM, ZNF185, TNFRSF11B, SHOX2, CDK15, ANKRD65, TENM2, CD276, FGF7, ADAMTS14, GOLGA8R, DLL1, CALY, TRDN, BMPER, DHX32, DIRAS1, TNFRSF11A, SPOPL, MITF, CCDC149, XYLT1, OR2T33, PTH2R, CYTL1, NLRP2, SOHLH2, HOXC9, SULF1, PSTPIP2, CMTM4, PRSS1, HEPH, PDGFRA, KYNU, LTK, LAMB4, PANX2, COL24A1, SLC16A9, ACTA2, CD34, GAPT, ACY3, SDC1, MYLK4, OR9A4, SLCO2B1, EMP1, APBA1, MMP16, CAPNS2, GPR176, IL1R1, FAM43A, TTLL8, CLEC9A, TPSD1, URAD, HSD17B2, ST6GALNAC3, TNFRSF19, TMEM132E, PARVA, TBX4, TNN, NLRP11, FOXL1, CDYL2, DEPTOR, RGS18, KCNG2, PPP1R3G, SLC8A3, TSPAN32, CNTN1, LCN6, PTGER3, SVEP1, MCTP2, KIT, REP15, ANTXR2, TNS3, ERRFI1, MYCN, LYG2, MAP7, CCDC89, IL26, ZBTB46, CXCL2, ANO2, FUT7, C1QB, MATN4, PDLIM1, PRKG1, XKR3, LINGO3, TFEC, ANGPT1, SLC22A10, CCL23, ITGB5, TDO2, NLRP7, ACTN4, EBF3, ALPK2, DLX1, BAALC, LATS2, CD33, WNT9A, VWA1, SLC5A9, MMRN1, SSPN, LRP1B, P2RY6, LDLRAD2, CYGB, TBX10, CRIM1, S100A16, RYR2, SIGLEC6, GRB14, PTPRB, GABRE, CCR3, SPINK2, NAV3, NT5E, HOPX, ASCL4, HPGDS, KDR, SRPK3, PRSS57, MUC19, KCNIP1, PARD6G, CCR2, SNTB1, CLEC12A, MS4A4A, ARHGEF40, PLTP, MXRA7, KLHL30, GDPD4, GAS6, AHR, PKP3, MAMLD1, MAF, ITGA8, SLC2A5, CEP15, COL14A1, LAMP5, CYP2F1, MSX1, KANK2, TSPAN13, HAAO, GLYATL2, FGFR2, RGS13, MOB3B, FES, ZNF516, NAV2, CATSPERB, ISM1, NTRK1, HOXC10, GPR55, CCND2, CACNA2D3, EFS, SHE, AOC1, SV2B, IQCJ, RNASE1, TNFRSF12A, FRRS1, NYNRIN, GGT5, ATP8B1, GBP5, COL3A1, TBL1Y, SGCD, LPCAT2, SYTL2, SALL4, PRR18, PPBP, GPRC5C, SAMD5, C1QTNF4, CDH17, TRH, NFASC, ACR, MS4A3, DYTN, CSN1S1, LRRK1, CSPG4, MILR1, MGLL, FAM110B, F10, FOLR2, L3MBTL4, SERPINB6, DOCK3, CSF2RA, TMC3, TNR, SLC45A3, ATP8B4, CCPG1, RSPO4, SLC24A3, GJA3, SLC25A18, GNA14, BTK, LILRA2, UTS2, COL1A2, MISP, COX8C, VWF, NXPE2, GFRA2, HDAC9, OR52N4, IGFBP3, COL15A1, REPS2, IL3RA, WFDC1, WNT6, ANPEP, CNTNAP5, CTSW, SLC9A7, LGALS12, SAMD14, ACSM3, IL18, ZNF165, GOLGA8M, HCRTR1, ADRB2, SERPINE2, BLNK, MAN1A1, SORCS1, BMP6, CD5L, PYGL, OR2G2, CCDC148, KIRREL3, ABCB1, SUCNR1, ADAMTS5, DRAM1, CLEC12B, IRF5, NRP1, MAG, S100Z, JUP, OGFRL1, ACOT11, APOD, KCNJ5, FRY, EMX2, UNC93A, VCAM1, TASL, CNKSR3, MEF2C, RAB27B, GBP4, GOLGA8N, KLHL13, AGR2, GNAI1, EVC2, TRAPPC3L, MPPED1, PTGER2, ABCB11, LHFPL2, NCF4, SPDYE4, FANK1, HHEX, KIF26B, EDA, KBTBD12, MS4A2, MMP28, CD244, IRAK3, GPT2, LHX6, GDF15, KCNJ16, ZNF385D, SAMD11, OLFML2B, KRT72, TMEM38A, BDNF, TAS2R8, PRSS50, ALDH1A3, FOXC1, NCAM1, LPAR4, PLD4, SH3RF1, ANGPT2, PRAM1, LIMCH1, ELN, CIROZ, DUSP5, A2M, ADORA3, ANKRD33B, FAM81B, SIGLEC12, FHL3, NWD1, TC2N, EVX1, ARX, SORBS1, TNFSF15, FOSL2, CACNA1D, IL18R1, NR2F2, CAV1, CYP2C8, CEBPA, ZNF648, HTRA3, OLIG1, VCL, UNC79

Column: 41467_2021_24442_MOESM3_ESM.xlsx-Sup_Data_6-Liu_ETP_NonETP_GSEA-Unnamed_3
Caption: Single-cell RNA sequencing was carried out within six primary T-ALL samples (Supplementary Data **1**)  Supplementary Data 1-22
Genes (566): AXIN2, MECOM, NPY, EPB41L4A, LAMP3, GCHFR, FRZB, AQP3, HMGN5, SHISA2, NYX, SLC6A3, MAGI2, CD1E, RNF152, LARP6, METRN, BMPR1B, CHST1, RBMXL2, CFTR, EPHX2, MAT1A, ST8SIA2, NKAIN4, CD1D, ETNPPL, CD5, RND2, STEAP1B, PAWR, HEY1, GRM8, OR2AG2, ZNF285, DPP4, CCR8, GPR101, TMIGD1, ADAMTS17, BEX1, NUP62CL, HKDC1, LCK, OGDHL, PTPN13, BCHE, TDRD9, GJC1, NLGN4X, AGBL1, C1QL1, KCNK12, ATCAY, LRRC14B, TEX19, KLK1, LRRC26, PRKAA2, AADAT, TMEM213, ULBP1, IGSF9B, BARX2, GCM1, CDHR1, ZNF205, GCK, PLCL1, BMP3, SLC7A3, STXBP1, RASSF8, PCDHB2, SLC7A4, AASS, TMPRSS7, ASS1, GPR37, COL9A3, LYPD2, PCDHB8, PLXDC1, EIF5A2, TRHDE, TMPRSS6, SCN5A, NPNT, MAL, COL4A3, BEGAIN, PTPRM, CA10, MAP2, PLEKHA7, LY6H, TRAM1L1, CELF5, TCP11X2, ADAMTS19, ARHGEF4, C9, LIN28B, NPAS2, ARHGAP29, CD27, DRAXIN, ANKFN1, SNTG2, TSPYL5, ZNF502, AKAP12, CMTM8, KIAA1549L, VGLL3, GJB6, RASGRP1, SIX6, ST6GALNAC1, SLC34A1, STRA6, FBXL7, ENAH, PTPRF, ZNF229, CCNI2, HES4, SCG2, RGMB, ARHGAP39, MYH10, GCNT4, CD8B, SARDH, ROR1, HTR5A, EPHA10, BTC, CD8A, GRIP1, PTPN3, ENTREP2, GCSAM, SRY, SLITRK1, S1PR1, TNS4, TENM1, KCNS3, ROBO2, PAX9, RASAL1, ELOVL4, SLITRK5, CD1A, PRUNE2, PLLP, MUC3A, CDON, ARHGEF26, SPOCD1, TSPAN1, CSMD1, PAX6, SLAIN1, PRB3, RORC, KCNG3, TUBA3D, FAT1, JPH1, IL2, ELAVL4, HNRNPLL, AARD, SCIN, KIAA1671, PARD3, TXNDC8, PCDH8, CCDC74A, MAP3K9, GLB1L2, LIPG, DBH, ALDH1A2, SHROOM1, ATP6V0A4, LRRC38, PCDHB7, SYT7, CACNA1I, NINL, SOX11, RNF212, CPA4, EXPH5, PPP1R9A, OGN, ADAMTSL2, POF1B, ZDHHC15, DMPK, GALNT18, SERHL2, DSCAML1, SOWAHA, RTP3, OR10T2, UCHL1, GABRB3, LRP4, PODN, NETO2, PPP1R17, MAGEE2, ATP2B3, HS6ST2, TCEAL2, PCDH19, GPR162, DAAM2, FAM114A1, L1TD1, RASSF6, KCNIP3, CD40LG, ATP4B, NLGN4Y, EREG, SLC32A1, CLDN10, ZDBF2, HOXB2, PLEKHG1, TTBK1, PLEKHH2, ISL2, STOX2, ERVW-1, HMGA2, CPA1, CTTNBP2, WNT8B, FAM110C, CD1B, DAB1, TUSC3, CLGN, CHRNA2, APOBEC4, SLC1A7, TCEAL5, ATRNL1, NLRP14, RPS6KA6, SERPINB2, ADAM33, MOCS1, NKX2-1, VWA2, PCDHB16, SH3GL3, KAZN, PCDHB4, HEPACAM, TMEM247, NBPF6, CD28, FBLN7, TMTC2, LRRC10B, SOWAHB, CNNM1, ESRP1, H4C7, MEGF11, FGD1, SLC16A2, CPVL, PDCD1, CACNG2, ANTKMT, CXXC4, EPHX4, PFN2, CERKL, TMEM132D, SMIM43, SLC17A3, CD1C, CHI3L2, CHRNA1, ID1, SORBS2, GALM, PEX5L, ZP1, STXBP5L, ROBO1, MAGI1, SERTAD4, FRMPD4, PRKG2, PRTG, PNMA2, TLX1, FILIP1L, TDRD1, ANXA8L1, ASPG, OLIG3, REG4, BEX5, NUDT11, GALNT9, FMOD, KCNK1, COL22A1, TMEM98, KCNN2, DDR1, GPR63, DCLK2, PPARG, HMHB1, CNN3, BOLL, ANKRD1, TSPAN6, HOMER1, CACNG4, C1QTNF7, AEBP1, PCDH9, IL4, H2BC26, ANTXR1, SKAP1, RND3, NCKAP1, PCDHB13, MYT1, STAC, IRX6, LZTS1, FRMD7, POU3F2, TLR5, FABP6, ASPDH, ADAMTSL1, FAM135B, ECHDC2, CCDC152, KSR2, LSAMP, FA2H, AVPR1A, CAPSL, PPM1E, ZNF215, OR2D2, CDH23, SLC29A1, FXYD2, FRAS1, TRPC3, SNX25, IGSF22, GPC4, ASAH2B, PSAT1, GAD2, PITPNM2, MC4R, GJB2, RGPD1, RIMS2, AMER2, TTC16, ANTXRL, TSHR, DBX1, CDC42BPA, CPEB1, DLEU7, TOM1L1, RAG2, LINGO4, PLA2G2C, IRX4, PTCRA, JAKMIP1, CCL7, PTGES, MAGI3, SLIT1, TUSC1, THEMIS, VLDLR, GLB1L3, ECRG4, GFRA4, SUSD4, DTX1, RAG1, F11, EFEMP1, SLFN5, CRACDL, DENND2D, RGPD3, STAG3, PDE10A, OPN5, FOXN4, CHN1, DAB2IP, PTPRU, FBXO17, FAM163B, SLC29A4, PTGDR, IGFBP5, ANXA5, CYP4X1, KCNT2, RGPD2, SMPD3, ASIC1, PSD, FAM149A, KLKB1, PI16, KCNJ12, NDRG4, CEP128, C14orf132, GAS2, B3GAT1, SDR42E1, H4C6, CATSPER4, ABCG4, CPNE4, SLC6A15, FBXL16, LEF1, C14orf39, SLAMF1, IRX1, RCBTB2, USP44, KCNC2, NPPC, DNAH17, TMEM26, RAP1GAP, HRK, KCNF1, ITIH3, OR5AU1, NOTCH3, GPC3, CXCL6, PCDHB3, TMSB15A, MAB21L1, SPRY4, CR1, RIPK4, NBPF4, HUNK, FLRT3, VIPR2, HEY2, IRS1, PTCH1, GLI3, TFAP2C, KIF3A, DGKH, SYT1, GRIA1, PON1, NTNG1, EPHA5, ABCA4, PGPEP1L, NEO1, OR6A2, PCSK5, NPTX2, FRMD5, CEND1, SBSPON, IL36G, IGFBP2, CLUL1, GNG4, VPS37D, CPA5, CR2, MTNR1A, CYP2U1, BATF3, H2AC25, ZFYVE9, LRP6, SYNM, LRCH2, TRABD2B, NUDT10, WNK2, F2RL3, NSG1, KANK4, RASL11B, NMU, MTCL3, CXADR, PKIA, MYOZ1, LRRC10, XG, CACNB2, TCERG1L, SHISA9, SALL3, TMPRSS2, RARRES2, TCP11X1, SORT1, NALF2, OR10R2, C8B, ARSL, KDELR3, PPP1R1C, PRKCA, MUC5B, DMBT1, MEIS1, TENM3, CHRNA3, SIT1, RAPGEF5, CD4, MPPED2, THSD7B, ID3, JAM3, C3orf52, SUCLG2, NOVA1, XCL1, ZNF423, PHACTR3, RPL39L, CCDC33, BEST3, KIF5A, PTPRT, CHRNB4, CLCA1

Column: 41467_2021_24442_MOESM3_ESM.xlsx-Sup_Data_7-ETP_TALL_GSEA_lists-Unnamed_1
Caption: Single-cell RNA sequencing was carried out within six primary T-ALL samples (Supplementary Data **1**)  Supplementary Data 1-22
Genes (611): HJURP, CD8A, PSRC1, PRPS2, HRK, ALG14, RHPN1, RANBP2, PKIA, ACOT7, SPC25, SLC7A3, MKI67, ICOS, SPOCD1, LRRC34, CD1E, RTL6, OSBPL5, SPNS1, BEX2, ZNF518B, BACE2, MORC4, CHRNA3, KIF2C, PON2, DTYMK, LCT, FABP5, GCSAM, EXT1, SMC2, FBXO25, MYH10, TJP2, AKT3, AKR1B1, E2F8, CR1, PARD3, GPRASP2, CDCA3, TOB1, PPARD, ENAH, RAB15, DDX11, PABPC4L, PCBP3, CAMK2D, SCAI, AEBP1, CYP2U1, GATA3, SIVA1, SDCBP, TRIM59, ATPAF1, H2AC25, HMGN5, CAPSL, CHCHD7, DYNC2I2, EPB41L5, POU2AF1, ANKH, PRXL2A, CD5, ID3, VANGL1, DEPDC1, GALM, FGR, IRX5, SUSD4, MAFB, REEP3, SLIT1, SCN9A, HIVEP2, RCAN1, GLCCI1, TDRKH, UBE2C, KIF11, ASPM, AURKB, BEX3, PLXNA1, MAGED1, C6orf89, CCNB1, DTX3, C17orf67, CHRNA9, MELTF, BAG3, EPHB6, MTMR2, PTCRA, ALDH1A2, KIF18B, CD3E, PPA1, RASGRP1, TOP1MT, PELO, JAKMIP1, ZNF286A, FSTL1, PCSK5, TCEAL9, S1PR1, CEP85L, CTHRC1, ITGAV, CDK5RAP3, ARMCX2, GSTM3, AKAP12, ASIC1, PRKD3, ANXA2R, EPHX2, KIFC1, TSHR, NDN, SKAP1, TANC1, TROAP, SCN3A, CHST2, GPX7, ADAM33, LRP6, LY6H, IL4, RELL2, HMMR, TSPAN7, MTUS1, INPP4A, ANTKMT, NLGN4X, CD28, LRRCC1, DHFR, PGM2L1, PXYLP1, ZNF354C, CYSTM1, E2F5, NMT2, PLEKHA8, FBXO5, ESCO2, BCAT1, AHI1, KIF15, SYNE2, SH3TC1, CHFR, FA2H, VAT1, CENPF, TCF7, CDC42BPA, RTL8C, ITK, NUF2, WBP4, HDAC4, BRD3OS, CD3G, SCD, DNTT, NUDT11, ZNF107, BLVRA, FRMD6, CCDC167, SHISA2, CKAP4, PROSER1, ARL3, CCNA2, RRAS2, CR2, ACVR2B, LIG4, RHOC, UBASH3A, CENPA, SMPD3, STAG3, RAD54L, SERHL2, CAPN2, CENPV, RGS8, FADS3, OGN, JAM3, SLFN5, CHI3L2, CLGN, WNK2, MAP3K20, MAP9, CBX1, ZNF423, C14orf39, KIF23, JPH1, TPO, CD247, ESPL1, MAD1L1, CCZ1B, HKDC1, RHOU, FAM221A, SFXN1, ZWINT, VANGL2, MPP7, MGAT4A, VCF2, CDC25B, RIPK4, CENPO, FAT1, ZBTB10, NCR3LG1, DUSP16, PFKM, DLG3, ZP1, NAP1L2, ETS1, E2F7, TMEM237, GARRE1, SLC1A4, TFDP2, HES4, GRK5, NMRK1, KIF3A, ABI2, PIK3R3, PSAT1, ACSL3, GPRASP1, MAL, SBK1, KIF20A, CENPM, EMC9, PTPRD, DLGAP5, GNG4, C9orf40, ZNF711, ECHDC2, SQOR, CD1C, MYO7B, DND1, CCDC34, SALL2, RRM2, CDK2AP2, FAR1, GRAP2, PPP1R1C, OXCT1, PHGDH, NKD2, TTC16, RGPD5, HHIP, C8orf82, HMHB1, ASRGL1, ADAMTS17, CENPN, HMGB3, GTSE1, PLEKHG1, MFHAS1, MAD2L1, PIGZ, CD8B, FAM149A, TUBB2A, PBK, RUMY3, CCND3, POGLUT3, ERAP1, C12orf57, MAD2L2, RADX, FCGBP, ROBO1, TBCD, BCOR, CDH2, CDKN3, KCNA3, AJAP1, RUMY1, ABCC10, IL23A, H2BW2, REG4, BMPR1B, KLF12, S100A10, SLC16A1, IGF2R, HDDC2, CCDC74B, PEX5, CD6, IL15, SIT1, PDSS1, AKAP7, ERVH48-1, RB1, MND1, SUCLG2, SLC41A1, IL4R, RPL39L, DENND2D, SGCB, CYP4V2, SLAMF1, MME, PLCG1, FZD6, CXADR, RORC, HEG1, HNRNPLL, CCNB2, CENPE, SLC23A1, TUSC3, CX3CR1, CCDC138, PRMT7, SCN2A, SLC44A5, SCD5, LCK, PEX5L, DIPK1A, HDGFL3, ANXA5, NDST3, DNAAF9, ZNF101, PRDX2, FAM110C, DBN1, SESTD1, LRRC1, PTPRK, CEP55, ADA, RBFOX2, PABPC1L, DOCK9, PTP4A2, NAT14, FANCI, PLXDC1, STARD4, CCDC136, ANAPC15, GJC1, DIAPH3, LMO7, DPY19L2, ARHGEF10, SNTB2, PCDH9, CEP126, RAPGEF5, ANKRD20A1, LAMP3, NCAPG2, TMEM131L, TNRC6C, NUSAP1, CMTM8, SLAIN1, CACNB3, GRSF1, UAP1, ENO2, FAM120AOS, VIPR2, FAM111B, CAMK1D, UBE2E3, LEF1, BATF3, TMEM107, BAG2, MNS1, BIRC5, ANKRD50, GXYLT2, BICDL1, NEIL3, STXBP1, PVRIG, CIBAR1, LPAR6, PPP2R1B, TBC1D4, PCNX2, SH2D1A, TTK, NSG1, ARPP21, AQP3, MTCL3, DHX30, UBE2T, MARCKS, ZNF57, TENM1, ZNF83, TMSB15A, CD1B, ITPR3, REC8, PCGF5, TPX2, CD1A, RHNO1, CPVL, SMCO4, PXDN, CD27, S1PR3, TFAP2C, PLEKHG4B, PRKCA, LZTFL1, RGCC, ZAP70, FOXM1, ELOVL4, GLB1L3, ATP8A2, GCH1, KHDC1, CNPY4, PGGHG, DHCR24, FXYD2, FYB1, ADORA2A, TCF19, RGS10, PRTFDC1, CD1D, TMEM14A, SMYD2, PITPNM2, SGPP1, BUB1B, LAT, MYEF2, SRPK2, E2F2, CEP128, GCHFR, HOXB2, MAP1A, RAG1, NOTCH3, NCAPG, BCL11B, ATP11B, MT1F, EPB41L2, TOP2A, CYP2R1, DNAJA4, SPRED2, GFI1, NDC80, PAWR, HES1, SORT1, TPD52, DYNLT2B, GALNT6, CISD3, SLC4A8, MTA3, KIF14, MOCS2, FGFR1, TMSB15B, RAB3IP, GINS2, SPOCK2, DDR1, NEIL1, MELK, NCKAP1, RGPD1, RNF150, PTPRM, ANTXR1, FAM169A, HELLS, BCL2L11, ACP6, GALNT2, RTKN2, ARL4C, MYO1B, NSD2, RAB38, SLC18B1, CCDC74A, SELENOW, GUK1, NOVA1, RGPD2, MLLT11, CRIP1, VASH2, NXPE3, MYT1L, GSDMB, THEMIS, SGO2, ECT2, ATM, NANP, NAP1L5, RUMY2, EML4, KNL1, PUDP, KCTD3, AADAT, FYN, SKA3, DUT, ARHGAP29, CDC20, QNG1, FLOT1, TCFL5, SLC16A10, BUB1, ZNF682, TRAT1, MTFP1, SHQ1, TRO, PTPN3, CELF5, RALGPS1, JMY, PGAP1, ASF1B, CDCA2, LETM1, RAPH1, MCM10, H1-3, TRIM41, WDR54, SLC36A4, DGKE, RUFY3, CCL28, SPECC1L, DTX1, CAMK4, CR1L, RNFT2, RCBTB2, SERPINF1, PALLD, DGKA, DSG2, RAD51, RAG2, RIMS3, ZNF415, NT5DC2, BTG3, ANKFN1, NAXD, MCUB, NINL

Column: 41467_2021_24442_MOESM3_ESM.xlsx-Sup_Data_9-variant_matrix-Patient_ID
Caption: Single-cell RNA sequencing was carried out within six primary T-ALL samples (Supplementary Data **1**)  Supplementary Data 1-22
Genes (79): RPL10, ATM, RPL5, DNM2, PTEN, LEF1, RPL39L, ASXL2, SMARCA4, PIK3R1, NT5C1B, AKT1, TRRAP, TP53, MYC, FLT3, SETD2, CREBBP, IDH1, MED12, IL7R, GATA3, ZNF185, ATP6V1G1, KRAS, NT5C2, KMT2C, CDKN2A, USP7, CHD2, CIC, OR7D2, STAT5B, SH2B3, BRAF, FBXW7, NF1, BCL11B, CTCF, NOTCH1, IKZF2, CNOT1, KDM6A, PIK3CD, CSF2RB, GATA6, RPL22, JAK1, JAK3, KMT2D, RAG1, CCND3, ASXL1, CNOT3, TCF7, PHF3, PHF6, NRAS, BCORL1, MTOR, ETV6, IKZF1, MYB, WT1, EZH2, EED, EP300, USH2A, STAT5A, SUZ12, DOT1L, PBX1, RUNX1, KMT2A, BCOR, USP9X, IDH2, RB1, RIT1

Column: 41467_2021_24442_MOESM3_ESM.xlsx-Sup_Data_13-ZHANG_sig_mapping-Genes
Caption: Single-cell RNA sequencing was carried out within six primary T-ALL samples (Supplementary Data **1**)  Supplementary Data 1-22
Genes (1274): TUSC3, TM7SF3, UBR5, AKAP12, TMX4, RNF125, ZEB2, PSRC1, CRIP1, UBE2T, MLLT11, CD1E, VWF, PLEK, CITED2, KDM4B, ELANE, FAM120AOS, WNK2, SQOR, NAP1L5, RIPK4, TROAP, GCHFR, ITGA5, ETV6, UAP1, HMMR, C17orf67, VSIR, IGF2R, CPA3, IL1B, ARMCX2, RNF24, ZP1, GJC1, PITPNM2, SYNE2, EPB41L2, TFRC, ADCY3, CTSA, PLEKHA8, VSTM1, SORL1, CEBPA, PRKCA, CX3CR1, HDAC4, ASPH, NPC2, CDCA3, ATP11B, VAT1, RHNO1, CD180, SMPD3, IL4R, MYO18B, FSTL1, GPX7, CHRNA3, IL3RA, RNASET2, DHX30, ANXA2R, BCL3, SNTB2, VCL, HLX, CLIP2, SLC16A10, SMURF2, CEP55, ALG14, PLXNB2, SPC25, LGALS12, ASF1B, PPA1, MATK, PTK2B, PRDX2, BAALC, PVRIG, TMEM14A, TGFBR1, BCAT1, TC2N, CDK2AP2, RHOC, PALLD, DISC1, FA2H, TPD52, CCNB2, RPL39L, MYO1F, SPOPL, ERMP1, PHACTR1, EAF2, CSF2RB, PUDP, IL23A, KLF10, AHR, SMCO4, DUSP16, PCBP3, HHEX, CD33, CHI3L2, GAPT, LITAF, TBC1D4, TSPAN13, LCK, ITGAM, VAMP3, SLC18B1, RAB3IP, AGPAT3, TASL, STK10, TCF7, CCL1, SLC31A2, HCST, FCHSD2, GNAI1, ZBTB16, DGKE, ZBTB46, NCAPG2, TNRC6C, GFI1B, NLRP3, SMYD3, ZBTB10, MEX3B, PTPN12, CD6, PAG1, MAP1A, CD244, RNF150, SCD5, SLC22A16, NAXD, MAFB, NDC80, HIVEP2, ELK3, MSRA, RALGPS1, MYO1B, GBP2, ZWINT, ITGA9, LRP6, ACCS, SLC37A1, SMC2, HAVCR2, CEP126, ASPM, WDR41, PCK2, SERTAD2, ADAM33, BATF3, NLGN4X, IL6R, SQSTM1, HES1, CYRIA, S100Z, CLGN, PRMT2IP, S100A10, IL18, ACVR1, SLC23A1, PRKAG2, ATPAF1, S1PR3, MAL, CDKN2A, CMTM8, RAB27B, MUC8, RNFT1, IL15, LMO2, ZDHHC14, VANGL2, MYCN, CENPF, ANKRD28, ZCCHC14, RELL2, RAB15, TTC3, RAPH1, PON2, CEP170, HEG1, CTSB, ATM, INPP5A, SESN1, TRIM59, HMGB3, XYLT1, VIM, ITPR3, FRY, STX3, CRAMP1, CD247, TPM4, RXRA, PLXDC1, ST3GAL1, TBXAS1, GALC, ABI2, GNG7, SIPA1, MYLIP, CDC20, DTX3, DIPK1A, PTH2, KCTD3, MIS18BP1, AKAP7, TBCD, ARHGAP22, PTPRE, STOM, RUNX2, DYNLT1, IRX5, TPX2, HOPX, IDH1, HSD17B11, INPP5D, NOG, MAD2L2, SETD6, GPSM1, TDRKH, NCOA7, NANP, SPNS2, CPVL, NSD2, SLC25A30, CYB5R4, PFKM, SPOCD1, CACNA2D4, DUSP10, DGKA, VAMP8, TMT1A, RHOQ, SBK1, HK2, PSTPIP2, FNIP1, DNAJC1, SYNGR1, MARCKS, HDDC2, ATP8B4, AURKB, CXADR, DDR1, HPCAL1, ZNF618, FAM111B, GBP4, TST, PDZD2, HKDC1, LIG4, RAD54L, MN1, ETS1, AQP3, SLC2A5, TPO, SERPINB9, TAGAP, DBN1, SSH1, RFLNB, GCSAM, MAML2, AADAT, WDFY4, TRO, PPFIBP1, ATP11A, PNKD, TBC1D16, CD74, PPP1R1C, SCD, HPGDS, BAMBI, E2F2, HOXB2, EPB41L5, PDE4B, TRAT1, PELO, RHOU, ARPP21, TTC39C, BST2, DYNLT2B, CAMK1D, SLFN5, SLAIN1, PCNX2, LRRC1, CABLES1, ACAA2, FAM110C, MAP3K20, GBGT1, PXDN, ZMYM6, PPARD, STARD4, SUCNR1, ZNF467, MKI67, CYTH4, SCN9A, GALNT1, PLD1, TENT5A, TENM1, PTCRA, RASGRP1, ARMH1, DENND2D, RCBTB2, TPSAB1, FXYD5, SAMSN1, MGLL, UBASH3B, GCA, SGK3, TNFRSF10B, TTC7B, CALCOCO2, CREG1, SPECC1, BCL2L2, GPRASP1, PRKD3, VASH2, RAB20, CBX1, CPEB2, PHTF1, PARD3, GATA2, PROK2, KDM5B, JAKMIP1, SYK, CFAP119, CD3G, BUB1B, LGALS1, LAMP3, CKAP4, ZNF267, SDK2, SERPINB1, CDIP1, CHKA, GCNT1, CD1C, CCDC138, SHOC2, ADAMTS18, CD34, CNTRL, FOSL2, TMEM156, ZBTB20, DHRS3, BCL11B, GATM, SALL2, B4GALT5, ZBTB8A, PPP2R1B, RREB1, RHPN1, ACTN1, CYSLTR1, SERPINB6, SLC24A3, DNAJC6, ADA, GRSF1, KLF3, SIAE, CFLAR, ATP6V0A2, EDIL3, CNST, APOBR, MT1F, C3AR1, TFAP2C, MELK, KSR1, ZFP36L2, GRN, CXXC5, CCDC34, PIK3R3, CERS6, LCT, DAGLB, UBE2E3, BTK, MCTP2, ANTXR1, HEBP1, RAG1, PABPC4L, PHLPP1, RHEX, PSAT1, CTHRC1, ITGA6, RASSF1, APLP2, FLT3, LRRC34, ATP10A, RADX, GALNT2, NDN, PLCG2, AKR1B1, ADGRG5, ASAH1, TGIF1, LPIN2, KIF23, ANKH, NCR3LG1, SGO2, DPEP2, GAB3, TMEM220, LMO4, CNPY4, SUOX, PABPC1L, C21orf91, ELMO1, TP53INP1, SLC12A6, CDCA2, MAD2L1, FADS3, IGFBP7, PRCP, ACOT7, OLIG1, ZNF185, IRF5, THBD, MYT1L, TYROBP, QNG1, CD300LF, PTPN3, ZNF711, CLEC5A, SLC36A4, PDK1, SWAP70, MILR1, GINS2, ZNF682, HGF, KLF12, IRX1, EGR1, GAD1, SRGN, DSE, TSPAN32, RASGEF1A, ABCC10, BAG2, CSRNP1, TSHZ3, COMT, LAPTM4A, MCTP1, TRIM41, FUCA2, ANTKMT, FCGBP, PCSK5, CENPE, LZTFL1, PLAGL1, KIF18B, IFNGR1, E2F5, ZFHX3, EXT2, CTSW, GRB10, SERHL2, LPCAT2, CRIM1, TOP1MT, DNAJA4, CHCHD7, SLC30A1, PROM1, CAPN2, AJAP1, NT5E, JAK1, INSR, ID2, ST18, ACY3, CD3E, HRK, PLCB1, ANXA5, HDAC9, REC8, GPR85, GLB1L3, HOXC6, CYTL1, MAPKAPK2, KYNU, DLG3, PLXNA1, PRAG1, PLEKHG1, STXBP1, CD1D, ZNF107, NECTIN2, BCL2, RBFOX2, RAB27A, PPBP, JUP, ELOVL4, CCDC167, YPEL2, RFFL, CHFR, FAT1, PLAU, NUSAP1, FABP5, NAP1L2, MAP7, SUCLG2, SLC17A9, E2F7, ENG, DUSP22, RGCC, EMC9, ROBO1, SNX2, P2RY8, CENPA, RGS18, DYNLT5, METRNL, HDAC5, LY6H, ADRB1, IQGAP2, IL1RAP, CYP2U1, CMTM4, TNFSF4, SLC39A11, IRS2, RUNX3, CARD6, NINL, EFHC2, ESPL1, DTX1, E2F8, SORT1, DOK3, FNDC3B, TMEM106B, BUB1, CCDC57, TFEC, PLXND1, CYB561, KANK2, RAB38, FAS, CCNA1, C12orf57, NUDT7, ZNF354C, ADRB2, ZSCAN12, KLHL6, KIF14, UBASH3A, BHLHE40, RAPGEF5, C1orf162, SLK, MTCL3, SPNS3, DGKG, ZNF423, CENPO, PROSER1, IGSF10, CD1B, NFATC2, KHDC1, C14orf39, SVOPL, EPHB6, SH3RF1, SLC44A5, RAB8A, SCARB2, MAFG, NDST3, SCN3A, LPAR4, THEMIS, JDP2, C6orf89, DAPP1, BCOR, RETREG2, TMSB15A, ATG16L2, RTKN2, ENAH, NXPE3, SLC16A1, RALB, AREG, TFPI, TSPO, DTYMK, ERLIN1, LEF1, FOXC1, FES, RASSF4, DOCK5, AKT3, RNF144A, SH3TC1, RCAN1, KNL1, CYBA, ACTN4, RIMS3, SFMBT2, SMIM3, HHIP, CDKN3, STAP1, RALGAPA2, EPHX2, RAG2, COL24A1, DENND11, KCNA3, SPARC, RB1, PMAIP1, H2AC25, ITGAV, SKA3, PWWP2B, MEGF6, MNS1, TGFB1I1, BNIP3, RANBP2, FZD6, TBL1X, RRM2, STAG3, PRDM1, NFIL3, BMPR1B, CR2, CD82, ICOSLG, MTM1, DDX11, CACNB3, PIGK, FYB1, ACP6, CYSTM1, KIFC1, GPRASP2, POGLUT3, PYCARD, PLAC8, DEPTOR, SPTLC2, TANC1, FCGR2A, PRR5L, CAMK2D, GSN, EGFL7, NCAPG, AEBP1, TIMP1, FAR1, SIT1, SHISA2, MCUB, MAP3K8, QTGAL, FOS, CD8A, ALDH1A2, ATP1B1, CEBPG, ANPEP, PREX1, UBE2C, ITK, TEC, OXCT1, TSPAN7, SCN2A, ACVR2B, MBP, INKA1, RIPK2, DENND5A, CENPN, CCPG1, GALM, ZNF415, EXT1, RIOK3, CIITA, NFE2, CHRNA9, THRA, OGN, KIF20A, ANKRD50, NAT14, SNTB1, C9orf40, RGPD5, SP100, NUF2, IMPA2, STING1, MEF2A, DLL1, PAWR, HSH2D, CXCL2, HEATR5B, PTGER2, SLC12A7, CENPV, TCF19, ZNF101, NCF4, PRAM1, ZNF57, MTMR2, WDFY1, TCFL5, BEX3, TNFSF13B, SCAMP2, CSF3R, DUSP6, CEP85L, TPP1, DNMT3B, ARID1B, NPR3, NKD2, FLI1, RPS6KC1, GJA1, GTSE1, HJURP, MTA3, KIF11, DLC1, FOXP1, JMY, SNX3, SFXN1, CD164, REG4, MACROH2A1, SLC9A7, DUT, SPRED2, MFSD1, PEX5L, GSDMB, PBK, POU2AF1, SKAP1, CNIH4, PTH2R, SCAI, IRF2BP2, FGFR1, CAMK4, PGGHG, RAD51, ECHDC2, NEIL1, LPAR6, DHFR, MANBA, UBA7, DSG2, FAM169A, EML4, PIM1, TNRC18, LFNG, PIGZ, RORA, ORAI3, CHST11, NCOA3, ERAP1, TBK1, CD55, FAM149A, ITPR1, INPP4B, SHQ1, IFITM2, PTP4A2, S100A4, EMP1, SLIT1, CCND2, ADAMTS17, LRRCC1, PCDH9, CD5, HMHB1, CELF5, RTL8C, GPR183, GALNT11, TUBB2A, ARHGAP29, RYBP, LST1, PTGS1, LY86, OSBPL5, DRAM1, TCEAL9, KCNN4, MYO7B, CSRP2, DPY19L2, BIRC5, GARRE1, ANKFN1, MAD1L1, ASRGL1, PEX5, C1QTNF4, NEIL3, TRAK1, RASSF2, CTBP2, KIF2C, CBX2, NT5DC2, RNFT2, RAB33A, ESCO2, WDR54, LAPTM5, MAST4, MYEF2, MAP3K5, PDZD8, GNG4, GFI1, S1PR1, PGAP1, MCM10, TJP2, AGTRAP, ACSL1, SUN2, ARL3, ANTXR2, OGFRL1, TSHR, LSP1, PRXL2A, PIK3CD, SPART, PIK3AP1, IL18RAP, CCNB1, CCND3, CD44, GPR171, PRTFDC1, GEMIN7, SLC4A8, CYP4V2, MAN1A1, ZYX, MPO, CYTIP, SLC41A1, CISH, NMRK1, CALHM6, DOCK9, DIAPH3, PHGDH, CTSS, BTG3, BRD3OS, STX7, RAB7B, FXYD2, PTPRM, TNFRSF1A, CD69, LYN, FOXO3, KANK1, TNFSF13, SMARCA2, CYP2R1, ENO2, SUMF1, BACH1, PRPS2, FAM78A, LEPROT, NYNRIN, CIBAR1, CDC42EP3, LHFPL2, B4GALT6, ARL4C, TGFB1, ELF4, TRIB1, GLIPR1, DHTKD1, CDK5RAP3, MOB3B, HNRNPLL, INPP4A, FAM43A, BCR, CCDC136, DND1, TNS3, KIAA0930, MXD1, SOD2, CDH2, RPS6KA5, TFDP2, MYH10, MAML3, F2R, SLC1A4, CXCL8, ZNF333, PDSS1, SGPP1, CRTAP, CAT, RRAS2, MFHAS1, ZNF518B, VIPR2, SELENOW, CSF2RA, SH2D1A, SESTD1, PLEKHG4B, PROSER2, DLGAP5, NFKBIE, SMYD2, GBP5, DHCR24, CHST2, CD93, PPP3R1, DNAAF9, FGF18, CD28, C8orf82, PGM2L1, TMEM106A, SRPK2, GATA3, RERE, IRAK3, ASIC1, PPM1F, DAB2, GCH1, TLE4, MAN2B1, HDGFL3, MPP7, FANCI, CD8B, ID3, RIN3, DUSP3, ALS2, LILRA2, BCL2L11, HMGN5, SLC45A3, CTNND1, WT1, NABP1, MND1, ARHGEF10, PTGER4, LZTS2, BICDL1, SLC15A2, AUTS2, CD1A, PTPRD, JPH1, HELLS, TMEM273, PDGFC, MGAT4A, MORC4, PECAM1, MBOAT7, NOTCH3, TMSB15B, ACSL3, PDE4D, ECT2, RNF130, SLC16A3, ATP8A2, CAPSL, DENND3, CUL1, RARA, NMT2, MS4A3, GRAP2, ARPC1B, TAF1D, MOCS2, ENGASE, PRMT7, TTC16, FLOT1, SPINK2, LYL1, VANGL1, CYBRD1, NOVA1, TIPE2, NFKBIZ, SMAD7, COQ2, RORC, LAT2, PTPRK, MEF2C, HINT1, FAM221A, ZCCHC24, CDC42BPA, RGS1, PXK, C11orf21, FGR, B3GNT5, SGCB, FUOM, GALNT6, UPP1, H1-3, BACE2, BLVRA, CCL28, ITPRIP, RGS10, TOB1, KLHL13, NUDT11, SDCBP, WBP4, ACSL5, LETM1, ZNF286A, PPP3CA, CD27, TMEM107, CSN1S1, LATS2, MTFP1, CHST12, KCNQ5, YPEL3, ERC1, ZMIZ1, CLEC2B, SERPINF1, PXYLP1, HES4, XBP1, SUSD1, RASGRP3, ERVH48-1, IFIT3, GATAD1, CISD3, LTB4R, FBXO25, TMEM131L, ZAP70, CENPM, BAG3, ICAM4, MAGED1, ANGPT1, SMAD3, GRK5, P2RX1, RUFY3, MAP9, KIF3A, TMEM237, SLC15A4, DNTT, MLC1, ARHGAP25, SPOCK2, SHANK3, FUCA1, GLCCI1, MME, LAMP2, SLC43A1, BEX2, IL4, JAM3, FOXM1, LGR5, PMP22, CREB3L2, ICOS, CDC14A, DEPDC1, CIDEB, CD58, PLCG1, IRF7, ZNF608, LMO7, LRRC8C, PYGL, GXYLT2, CPEB4, GUK1, NCAM1, RTL6, FYN, IL18R1, TRIM58, KDM1B, SYTL2, FRMD6, KIT, TOP2A, SLAMF1, CDC25B, NLRP2, ACTA2, MELTF, SIVA1, AOAH, FCER1A, ALCAM, ZNF114, NSG1, TTK, IER5, TMEM64, P2RY10, ADGRE2, SHOX2, GPX1, PKIA, MTUS1, ARRB1, DYNC2I2, TMEM184B, CDYL, RAVER2, CCNA2, SNX9, SLC39A3, EEF2K, FBXO5, PCGF5, ZNF83, CEP128, SUSD4, AHI1, KIF15, GSTM3, ANAPC15, SLC7A3, NCKAP1, PLXNC1, FUT4
